Source: Rummagene, which extracts columns of genes from supplementary tables. Genes are given as human symbols even where the study used another organism, and not in the table's order.

Genes (5): KRT3, KRT4, KRT5, KRT7, KRT9
Column: IPJ-30-35.nxml--Serial_number

Paper: PMC8611524
